Gene lists read by software from the paper's tables and supplementary files (Rummagene). Names were converted to human gene symbols, whatever the organism studied; row order is not kept.

Genes (159): ADD1 AIFM3 ANKH ANXA1 APP ATF3 AVPR1A BAX BCAP31 BCL10 BCL2L1 BCL2L10 BCL2L11 BCL2L2 BID BIK BIRC3 BMF BMP2 BNIP3L BRCA1 BTG2 BTG3 CASP1 CASP2 CASP3 CASP4 CASP6 CASP7 CASP8 CASP9 CAV1 CCNA1 CCND1 CCND2 CD14 CD2 CD38 CD44 CD69 CDC25B CDK2 CDKN1A CDKN1B CFLAR CLU CREBBP CTH CTNNB1 CYLD DAP DAP3 DCN DDIT3 DFFA DIABLO DNAJA1 DNAJC3 DNM1L DPYD EBP EGR3 EMP1 ENO2 ERBB2 ERBB3 EREG ETF1 F2 F2R FAS FASLG FDXR FEZ1 GADD45A GADD45B GCH1 GNA15 GPX1 GPX3 GPX4 GSN GSR GSTM1 GUCY2D H1-0 HGF HMGB2 HMOX1 HSPB1 IER3 IFITM3 IFNB1 IFNGR1 IGF2R IGFBP6 IL18 IL1A IL1B IL6 IRF1 ISG20 JUN KRT18 LEF1 LGALS3 LMNA MADD MCL1 MGMT MMP2 NEDD9 NEFH PAK1 PDCD4 PDGFRB PEA15 PLAT PLCB2 PLPPR4 PMAIP1 PPP2R5B PPP3R1 PPT1 PRF1 PSEN1 PSEN2 PTK2 RARA RELA RETSAT RHOB RHOT2 RNASEL ROCK1 SAT1 SATB1 SC5D SLC20A1 SMAD7 SOD1 SOD2 SPTAN1 SQSTM1 TAP1 TGFB2 TGFBR3 TIMP1 TIMP2 TIMP3 TNF TNFRSF12A TNFSF10 TOP2A TSPO TXNIP VDAC2 WEE1 XIAP
Column: BLOOD_BLD-2022-019333-mmc2.xlsx-Figure_1I-Apoptosis
Caption: Supplemental Data

Genes (199): ABAT ABCC5 ABHD4 ACVR1B ADA AEN AK1 ALOX15B ANKRA2 APAF1 APP ATF3 BAIAP2 BAK1 BAX BLCAP BMP2 BTG1 BTG2 CASP1 CCND2 CCND3 CCNG1 CCNK CCP110 CD81 CD82 CDH13 CDK5R1 CDKN1A CDKN2A CDKN2AIP CDKN2B CEBPA CGRRF1 CLCA2 COQ8A CSRNP2 CTSD CTSF CYFIP2 DCXR DDB2 DDIT3 DDIT4 DEF6 DGKA DNTTIP2 DRAM1 EI24 ELP1 EPHA2 EPHX1 EPS8L2 ERCC5 F2R FAM162A FAS FBXW7 FDXR FGF13 FOS FOXO3 FUCA1 GADD45A GLS2 GM2A GPX2 H1-2 H2AC25 H2AJ HBEGF HDAC3 HEXIM1 HINT1 HMOX1 HRAS HSPA4L IER3 IER5 IFI30 IL1A INHBB IP6K2 IRAG2 IRAK1 ISCU ITGB4 JAG2 JUN KIF13B KLF4 KLK8 KRT17 LDHB LIF MAPKAPK3 MDM2 MKNK2 MXD1 MXD4 NDRG1 NHLH2 NINJ1 NOL8 NOTCH1 NUDT15 NUPR1 OSGIN1 PCNA PDGFA PERP PHLDA3 PIDD1 PITPNC1 PLK2 PLK3 PLXNB2 PMM1 POLH POM121 PPM1D PPP1R15A PRKAB1 PRMT2 PROCR PTPN14 PTPRE RAB40C RACK1 RAD51C RAD9A RALGDS RAP2B RB1 RCHY1 RETSAT RGS16 RHBDF2 RNF19B RPL18 RPL36 RPS12 RPS27L RRAD RRP8 RXRA S100A10 S100A4 SAT1 SDC1 SEC61A1 SERPINB5 SERTAD3 SESN1 SFN SLC19A2 SLC35D1 SLC3A2 SLC7A11 SOCS1 SP1 SPHK1 ST14 STEAP3 STOM TAP1 TAX1BP3 TCHH TCN2 TGFA TGFB1 TM4SF1 TM7SF3 TNFSF9 TNNI1 TOB1 TP53 TP63 TPD52L1 TPRKB TRAF4 TRAFD1 TRIAP1 TRIB3 TSC22D1 TSPYL2 TXNIP UPP1 VAMP8 VDR VWA5A WRAP73 WWP1 XPC ZBTB16 ZFP36L1 ZMAT3 ZNF365
Column: BLOOD_BLD-2022-019333-mmc2.xlsx-Figure_1I-p53_pathway
Caption: Supplemental Data

Genes (192): ABCA1 ABI1 ACVR1B ACVR2A ADGRE1 ADM ADORA2B ADRM1 AHR AQP9 ATP2A2 ATP2B1 ATP2C1 AXL BEST1 BST2 BTG2 C3AR1 C5AR1 CALCRL CCL17 CCL2 CCL20 CCL22 CCL24 CCL5 CCL7 CCR7 CCRL2 CD14 CD40 CD48 CD55 CD69 CD70 CD82 CDKN1A CHST2 CLEC5A CMKLR1 CSF1 CSF3 CSF3R CX3CL1 CXCL10 CXCL11 CXCL6 CXCL8 CXCL9 CXCR6 CYBB DCBLD2 EBI3 EDN1 EIF2AK2 EMP3 EREG F3 FPR1 FZD5 GABBR1 GCH1 GNA15 GNAI3 GP1BA GPC3 GPR132 GPR183 HAS2 HBEGF HIF1A HPN HRH1 ICAM1 ICOSLG IFITM1 IFNAR1 IFNGR2 IL10 IL10RA IL12B IL15 IL15RA IL18 IL18R1 IL18RAP IL1A IL1B IL1R1 IL2RB IL4R IL6 IL7R INHBA IRAK2 IRF1 IRF7 ITGA5 ITGB3 ITGB8 KCNA3 KCNJ2 KCNMB2 KIF1B KLF6 LAMP3 LCK LCP2 LDLR LIF LPAR1 LTA LY6E LYN MARCO MEFV MEP1A MET MMP14 MSR1 MXD1 MYC NAMPT NDP NFKB1 NFKBIA NLRP3 NMI NMUR1 NOD2 OLR1 OPRK1 OSM OSMR P2RX4 P2RX7 P2RY2 PCDH7 PDE4B PDPN PIK3R5 PLAUR PROK2 PSEN1 PTAFR PTGER2 PTGER4 PTGIR PTPRE PVR RAF1 RASGRP1 RELA RGS1 RGS16 RHOG RIPK2 RNF144B RTP4 SCARF1 SCN1B SELE SELENOS SELL SEMA4D SERPINE1 SGMS2 SLAMF1 SLC11A2 SLC1A2 SLC28A2 SLC31A1 SLC31A2 SLC4A4 SLC7A1 SLC7A2 SPHK1 SRI STAB1 TACR1 TAPBP TIMP1 TLR1 TLR2 TLR3 TNFAIP6 TNFRSF1B TNFRSF9 TNFSF10 TNFSF15 TNFSF9 TPBG
Column: BLOOD_BLD-2022-019333-mmc2.xlsx-Figure_1I-Inflammatory_response
Caption: Supplemental Data

Genes (200): ABCA1 ACKR3 AREG ATF3 ATP2B1 B4GALT1 B4GALT5 BCL2A1 BCL3 BCL6 BHLHE40 BIRC2 BIRC3 BMP2 BTG1 BTG2 BTG3 CCL2 CCL20 CCL4 CCL5 CCN1 CCND1 CCNL1 CCRL2 CD44 CD69 CD80 CD83 CDKN1A CEBPB CEBPD CFLAR CLCF1 CSF1 CSF2 CXCL1 CXCL10 CXCL11 CXCL2 CXCL3 CXCL6 DENND5A DNAJB4 DRAM1 DUSP1 DUSP2 DUSP4 DUSP5 EDN1 EFNA1 EGR1 EGR2 EGR3 EHD1 EIF1 ETS2 F2RL1 F3 FJX1 FOS FOSB FOSL1 FOSL2 FUT4 G0S2 GADD45A GADD45B GCH1 GEM GFPT2 GPR183 HBEGF HES1 ICAM1 ICOSLG ID2 IER2 IER3 IER5 IFIH1 IFIT2 IFNGR2 IL12B IL15RA IL18 IL1A IL1B IL23A IL6 IL6ST IL7R INHBA IRF1 IRS2 JAG1 JUN JUNB KDM6B KLF10 KLF2 KLF4 KLF6 KLF9 KYNU LAMB3 LDLR LIF LITAF MAFF MAP2K3 MAP3K8 MARCKS MCL1 MSC MXD1 MYC NAMPT NFAT5 NFE2L2 NFIL3 NFKB1 NFKB2 NFKBIA NFKBIE NINJ1 NR4A1 NR4A2 NR4A3 OLR1 PANX1 PDE4B PDLIM5 PER1 PFKFB3 PHLDA1 PHLDA2 PLAU PLAUR PLEK PLK2 PLPP3 PMEPA1 PNRC1 PPP1R15A PTGER4 PTGS2 PTPRE PTX3 RCAN1 REL RELA RELB RHOB RIGI RIPK2 RNF19B SAT1 SDC4 SERPINB2 SERPINB8 SERPINE1 SGK1 SIK1 SLC16A6 SLC2A3 SLC2A6 SMAD3 SNN SOCS3 SOD2 SPHK1 SPSB1 SQSTM1 STAT5A TANK TAP1 TGIF1 TIPARP TLR2 TNC TNF TNFAIP2 TNFAIP3 TNFAIP6 TNFAIP8 TNFRSF9 TNFSF9 TNIP1 TNIP2 TRAF1 TRIB1 TRIP10 TSC22D1 TUBB2A VEGFA YRDC ZBTB10 ZC3H12A ZFP36
Column: BLOOD_BLD-2022-019333-mmc2.xlsx-Figure_1I-TNFalpha_signaling_via_NFKB
Caption: Supplemental Data

Genes (159): ADD1 AIFM3 ANKH ANXA1 APP ATF3 BAX BCAP31 BCL10 BCL2L1 BCL2L10 BCL2L11 BCL2L2 BGN BID BIK BIRC3 BMF BMP2 BNIP3L BRCA1 BTG2 BTG3 CASP1 CASP2 CASP3 CASP4 CASP6 CASP7 CASP8 CASP9 CAV1 CCNA1 CCND1 CCND2 CD14 CD2 CD38 CD44 CD69 CDC25B CDK2 CDKN1A CDKN1B CFLAR CLU CREBBP CTH CTNNB1 CYLD DAP DAP3 DCN DDIT3 DFFA DIABLO DNAJA1 DNAJC3 DNM1L DPYD EBP EGR3 EMP1 ENO2 ERBB2 ERBB3 EREG ETF1 F2 F2R FAS FASLG FDXR FEZ1 GADD45A GADD45B GCH1 GNA15 GPX1 GPX3 GPX4 GSN GSR GSTM1 GUCY2D H1-0 HGF HMGB2 HMOX1 HSPB1 IER3 IFITM3 IFNB1 IFNGR1 IGF2R IGFBP6 IL18 IL1A IL1B IL6 IRF1 ISG20 JUN KRT18 LEF1 LGALS3 LMNA LUM MADD MCL1 MGMT MMP2 NEDD9 NEFH PAK1 PDCD4 PDGFRB PEA15 PLAT PLCB2 PMAIP1 PPP2R5B PPP3R1 PPT1 PRF1 PSEN1 PSEN2 PTK2 RARA RELA RETSAT RHOB RHOT2 RNASEL ROCK1 SAT1 SATB1 SC5D SLC20A1 SMAD7 SOD1 SOD2 SPTAN1 SQSTM1 TAP1 TGFB2 TGFBR3 TIMP1 TIMP2 TIMP3 TNF TNFRSF12A TNFSF10 TOP2A TSPO TXNIP VDAC2 WEE1 XIAP
Column: BLOOD_BLD-2022-019333-mmc2.xlsx-Suppl_Figure_5F_G-Apoptosis
Caption: Supplemental Data

Genes (197): ABAT ABCC5 ABHD4 ACVR1B ADA AEN AK1 ALOX15B ANKRA2 APAF1 APP ATF3 BAIAP2 BAK1 BAX BLCAP BMP2 BTG1 BTG2 CASP1 CCND2 CCND3 CCNG1 CCNK CCP110 CD81 CD82 CDH13 CDK5R1 CDKN1A CDKN2A CDKN2AIP CDKN2B CEBPA CGRRF1 CLCA2 COQ8A CSRNP2 CTSD CTSF CYFIP2 DCXR DDB2 DDIT3 DDIT4 DEF6 DGKA DNTTIP2 DRAM1 EI24 ELP1 EPHA2 EPHX1 EPS8L2 ERCC5 F2R FAM162A FAS FBXW7 FDXR FGF13 FOS FOXO3 FUCA1 GADD45A GLS2 GM2A GPX2 H1-2 H2AC25 H2AJ HBEGF HDAC3 HEXIM1 HINT1 HMOX1 HRAS HSPA4L IER3 IER5 IFI30 IL1A INHBB IP6K2 IRAG2 IRAK1 ISCU ITGB4 JAG2 JUN KIF13B KLF4 KRT17 LDHB LIF MAPKAPK3 MDM2 MKNK2 MXD1 MXD4 NDRG1 NHLH2 NINJ1 NOL8 NOTCH1 NUDT15 NUPR1 OSGIN1 PCNA PDGFA PERP PHLDA3 PIDD1 PITPNC1 PLK2 PLK3 PLXNB2 PMM1 POLH POM121 PPM1D PPP1R15A PRKAB1 PRMT2 PROCR PTPN14 PTPRE RAB40C RACK1 RAD51C RAD9A RALGDS RAP2B RB1 RCHY1 RETSAT RGS16 RHBDF2 RNF19B RPL18 RPL36 RPS12 RPS27L RRAD RRP8 RXRA S100A10 S100A4 SAT1 SDC1 SEC61A1 SERPINB5 SERTAD3 SESN1 SFN SLC19A2 SLC35D1 SLC3A2 SLC7A11 SOCS1 SP1 SPHK1 ST14 STEAP3 STOM TAP1 TAX1BP3 TCHH TCN2 TGFA TGFB1 TM4SF1 TM7SF3 TNFSF9 TOB1 TP53 TP63 TPD52L1 TPRKB TRAF4 TRAFD1 TRIAP1 TRIB3 TSC22D1 TSPYL2 TXNIP UPP1 VAMP8 VDR VWA5A WRAP73 WWP1 XPC ZBTB16 ZFP36L1 ZMAT3 ZNF365
Column: BLOOD_BLD-2022-019333-mmc2.xlsx-Suppl_Figure_5F_G-p53_pathway
Caption: Supplemental Data

Genes (197): ABAT ABCC5 ABHD4 ACVR1B ADA AEN AK1 ALOX15B ANKRA2 APAF1 APP ATF3 BAIAP2 BAK1 BAX BLCAP BMP2 BTG1 BTG2 CASP1 CCND2 CCND3 CCNG1 CCNK CCP110 CD81 CD82 CDK5R1 CDKN1A CDKN2A CDKN2AIP CDKN2B CEBPA CGRRF1 CLCA2 COQ8A CSRNP2 CTSD CTSF CYFIP2 DCXR DDB2 DDIT3 DDIT4 DEF6 DGKA DNTTIP2 DRAM1 EI24 ELP1 EPHA2 EPHX1 EPS8L2 ERCC5 F2R FAM162A FAS FBXW7 FDXR FGF13 FOS FOXO3 FUCA1 GADD45A GLS2 GM2A GPX2 H1-2 H2AC25 H2AJ HBEGF HDAC3 HEXIM1 HINT1 HMOX1 HRAS HSPA4L IER3 IER5 IFI30 IL1A INHBB IP6K2 IRAG2 IRAK1 ISCU ITGB4 JAG2 JUN KIF13B KLF4 KLK8 KRT17 LDHB LIF MAPKAPK3 MDM2 MKNK2 MXD1 MXD4 NDRG1 NHLH2 NINJ1 NOL8 NOTCH1 NUDT15 NUPR1 OSGIN1 PCNA PDGFA PERP PHLDA3 PIDD1 PITPNC1 PLK2 PLK3 PLXNB2 PMM1 POLH POM121 PPM1D PPP1R15A PRKAB1 PRMT2 PROCR PTPN14 PTPRE RAB40C RACK1 RAD51C RAD9A RALGDS RAP2B RB1 RCHY1 RETSAT RGS16 RHBDF2 RNF19B RPL18 RPL36 RPS12 RPS27L RRAD RRP8 RXRA S100A10 S100A4 SAT1 SDC1 SEC61A1 SERPINB5 SERTAD3 SESN1 SFN SLC19A2 SLC35D1 SLC3A2 SLC7A11 SOCS1 SP1 SPHK1 ST14 STOM TAP1 TAX1BP3 TCHH TCN2 TGFA TGFB1 TM4SF1 TM7SF3 TNFSF9 TNNI1 TOB1 TP53 TP63 TPD52L1 TPRKB TRAF4 TRAFD1 TRIAP1 TRIB3 TSC22D1 TSPYL2 TXNIP UPP1 VAMP8 VDR VWA5A WRAP73 WWP1 XPC ZBTB16 ZFP36L1 ZMAT3 ZNF365
Column: BLOOD_BLD-2022-019333-mmc2.xlsx-Suppl_Figure_6U_X-p53_pathway
Caption: Supplemental Data

Paper: PMC10644071
